Paper: PMC12159295
Gene lists read by software from the paper's tables and supplementary files (Rummagene). Names were converted to human gene symbols, whatever the organism studied; row order is not kept.

Column: main.nxml-Table_1-Gene
Genes (8): PDGFA, BMP4, BGLAP, ID2, PDGFRA, PDGFRB, BMPR1B, GAPDH
